Paper: PMC8301125
Source: Rummagene, which extracts columns of genes from supplementary tables. Genes are given as human symbols even where the study used another organism, and not in the table's order.

Column: biology-10-00581.nxml--Enzyme
Caption: The mechanisms underlying the action of H3K4 HMTs on drug-resistant cancers are summarized in **Table 1**  Potential role of H3K4 HMTs in drug-resistant cancersMLL1MLL3SETD1ASETD1BSMYD2SMYD3SET7/9
Genes (7): KMT2C, SMYD2, SETD7, SETD1B, KMT2A, SMYD3, SETD1A
